Paper: PMC9898038
Gene lists read by software from the paper's tables and supplementary files (Rummagene). Names were converted to human gene symbols, whatever the organism studied; row order is not kept.

Column: 41375_2022_1789_MOESM2_ESM.xlsx-Supplementary_Table_2-Unnamed_1
Caption: AML patients who were short-term relapsed or primary refractory after cytarabine-based chemotherapy (Supplementary Table **S1**)  Supplementary Tables
Genes (1729): B2M, PARP14, ATAD2, ATP8B4, RPN2, ARL6IP4, CSF3R, LPCAT2, QPCT, PARP1, CCDC88B, CASP4, DICER1, RNF5, ZKSCAN1, ZNF706, FOXN2, TRIM24, STX7, C12orf57, POLR1D, MCM4, NACA, PGP, RACK1, CDCA7L, HNRNPDL, GTF2A2, ZNF91, RPS27A, RNF213, DDX60L, GTF3A, HSP90B1, CKAP4, DRAP1, SNRPB, DDT, ROCK1, IRF2, CMTM6, RPS29, AKAP9, HSP90AB1, ZNF326, BLOC1S1, CCDC85B, RGS10, ERH, MBD2, BCL11A, BAHCC1, MYO1F, DYNLT1, ELANE, NPTN, TMBIM6, RTN3, DHFR, HNRNPU, ST8SIA4, ABHD5, AHNAK, NDUFB2, RUFY3, KCNE3, CKB, DDAH2, CITED2, ZNF431, MRPL11, RPS3A, NPR3, FUT4, ITM2B, H2AC6, DDX39A, GRN, GOLGA7, ABRACL, AKNA, RBMX, EIF4A1, CAT, OSBPL8, ETV6, SSH2, NUDT1, PSMA7, DCP2, WAC, IL18, CBX3, RALGPS2, COMMD7, RPL37, LNPK, PRKACB, DPP7, GPAA1, CD68, CDK4, RETN, STX3, VSIR, STAT1, EIF3J, SMAD5, IRAG2, EIF3H, ACP3, CFD, CD164, ATP5ME, PYURF, RPS2, CFLAR, GLUL, CCDC125, COMMD3, SAMD9, REEP5, PRKAR1A, RPL32, ALKBH7, RPL30, CAB39, CCNL1, FLNA, IQGAP2, GPCPD1, ARHGAP45, DNAJC13, COX5B, LCP1, PIAS1, RESF1, PTK2B, CDK6, LRP10, MICOS10, NFKBIA, H2AZ2, HLA-DPB1, PTTG1, TESC, CPEB4, GPX4, RGCC, EIF3K, KPNA5, MYDGF, KLF2, LSM2, SH3KBP1, DTYMK, COX6C, ZFAND3, TSC22D3, MPG, H1-3, DUSP1, SHOC2, MEF2C, MXD1, NIBAN1, MACF1, LRRC25, PLXNC1, IGFBP7, FCN1, ATP5PF, CTSD, EBPL, MAP2K3, RALA, ASAP1, PPP1R18, ATP5MC2, SMIM26, PBXIP1, CAST, CNPY3, PECAM1, SMYD3, ZFYVE16, NABP1, GRK6, NDUFB4, ADISSP, ITGAX, SSR4, GAPDH, TSPO, KPNA2, GYPC, HELLS, IDH2, FKBP1A, MT-ND4L, ITGA4, SMARCA2, FAU, TET2, CD34, CAPG, GLIPR1, KCTD12, IFT57, DHRS7, SRP72, RHOQ, APMAP, ARL8A, UBQLN2, RNASEH2C, PPIB, CLEC2B, TUT7, CPAP, PCM1, MX2, PAICS, RPS27, EIF4EBP2, KMT2A, ST8SIA6, PPM1G, LCP2, NME1, SATB1, AAK1, XAF1, BAZ1A, RAB32, S100A10, MSL1, G6PD, ENO1, RNF166, CDKN2C, GBP2, VSTM1, SUZ12, PICALM, RANBP1, HBG2, BTG2, RPL34, PRDX1, TARBP1, NDUFB9, EIF3D, RPL18A, SMIM24, RPL28, MTDH, SLC39A10, RBIS, MACROH2A1, PTRHD1, FERMT3, MLC1, AK2, MEGF9, GSTO1, STK4, ROMO1, WDR26, PDHA1, DEFB1, RPS4Y1, SLC11A1, CCT8, UBE2B, MYO9B, MCM3, PLEKHA2, PEBP1, ATP6V1B2, CHMP3, ATOX1, SRSF3, RNASEH2B, C1QBP, CTSZ, EHBP1L1, CKLF, NASP, NMI, BCL2A1, POU2F2, SUMO2, PIP4P2, CTDSP1, RPL4, ALDH3B1, SRPK1, EIF2AK2, TMA16, LARS1, TMEM106C, UQCRQ, EIF3A, CENPM, RPL36A, BANF1, HSP90AA1, KDM1A, HOXA9, MYL6, RHOH, SNRPD1, UXT, ARPC1B, GADD45GIP1, SMCHD1, FLT3, LSM6, HSPA1A, CEBPE, HNRNPA0, NDUFS5, STING1, H1-10, NADK, RAP1B, SLCO3A1, EEF1E1, MT-ND2, JAK1, COMT, TGFB1, PNISR, HPGDS, ATP5PD, FAM177A1, LAIR1, UQCRH, NUCB2, PTEN, HNRNPH1, CLEC7A, OSTC, GNAI3, FOXP1, CENPF, ALDH1A1, UBE2E3, ACTN1, TRIM22, IQGAP1, IDS, C19orf53, ARLN, SERPINB10, DDX21, RAB8B, MAP7, ADAR, PRDX5, MYH9, CALCOCO2, CRTAP, LRPAP1, MYL12A, CRIP1, MRPL51, GCA, BRI3, CASP3, EVI2A, NRIP1, ILF3, COX7A2, PTMA, LST1, RASSF2, BRCA2, ALOX5AP, NFAM1, COX4I1, KDM6B, FNBP1, WSB1, TLE4, CAPRIN1, LPGAT1, H3-3A, RPS16, LYZ, ALOX5, APOL6, TLN1, SDF2L1, TUFM, GOLGB1, NT5C2, HSH2D, PCNX1, HLA-DRA, SQOR, RPL39, DMXL2, RCOR1, CEACAM6, USP3, KLF3, LDHB, S100A9, ETS2, CYSTM1, ZBED11, CLNS1A, RAB3D, CENPU, CHD4, ARID1B, IP6K2, CD48, WAS, R3HDM4, SUCNR1, ARHGAP9, RXRA, MZT2A, FRAT2, TPM3, TLE5, RNPEPL1, LRCH4, CD55, RPL36, SYNGR1, LGALS1, MS4A7, RAB5C, HNRNPA1L3, HNRNPD, RNF149, PYGL, BEX3, ORMDL1, PGM2L1, ZNF22, TNFSF13B, MAPK14, POLE4, USP10, NUCLEOLIN, PLCB2, RPS11, CD14, MAT2A, SPI1, VMP1, TMEM258, C3orf80, RBMS1, ESD, AP1S2, SMARCC1, ENY2, CEBPA, SLC12A6, SPINK2, MKI67, SYK, LMAN1, NET1, UBALD2, PLEKHO1, NDUFA12, SRSF2, HNRNPA1, ABCE1, CD46, YBX1, IL1B, CASP6, RPS25, UBE2R2, RBM23, PTPN14, NIN, CCDC88A, PKM, RCN2, OAZ2, SP1, YWHAH, H1-4, TSEN34, GRK2, GNB2, KTN1, EMC10, MPO, SELENOH, PLSCR1, CALM1, SNRNP25, EMID1, SSR3, CCND2, SIPA1, CLEC11A, RBPJ, ZYX, AGTRAP, METTL9, MGAT1, CMTM2, SIRAL2, BICD2, EP300, KDM5B, ASPM, S1PR4, ATP5F1C, SINHCAF, ATP1B1, HERPUD1, SNX5, RPS14, PPP1R14B, SAT1, MT-CO2, TLR2, PSEN1, SCCPDH, SP110, TUBA1A, COX20, ME2, MRPL57, VAMP2, PPFIBP1, NUCKS1, UHRF1, MSRB3, PABPC1, MT-ND1, ARHGDIA, NRBF2, FBXO9, RAB5IF, CYBA, SNRPG, LSM5, RRM1, SRSF6, PARP8, ARID3A, IRF2BP2, ARRB2, NDUFB8, SQSTM1, PTBP1, TMSB4X, SVIP, GTF3C6, RPL41, GLS, SEC62, MYCN, CYTH4, AGPS, BUB3, RPS15, EFHD2, FOLR3, AZI2, RAB11FIP1, ATP2B4, SELL, CDC42, RAB13, TRIM8, KDSR, CNTRL, AIF1, PSAP, ANXA3, UBE2D1, CEBPB, CIRSR, UQCRFS1, COX17, MRPS18C, CITED4, HMGB2, FABP5, SAMD9L, DACH1, KIAA0930, RPL7A, BOD1L1, TUBA1B, PCNA, PPT1, ARL6IP5, TOR1AIP1, ATP6V0B, DENND3, HMGB3, OTULINL, PPM1F, ST13, ZNF521, DKC1, ACTR3, MIER1, ASRGL1, SDCCAG8, SERP1, TUBB, GNAS, RPL17, SUB1, EEF2, NDUFB10, CD24, TIA1, DSTN, LRRFIP1, CHCHD10, NIFK, ZNF609, EMB, CD84, BRCA1, LRBA, TNFRSF1B, AP3S1, GAB3, MYC, COX8A, PCLAF, RPL8, CPA3, PCBP1, GMNN, TEC, TIMP1, RPL18, ELOVL5, TLR4, CENPK, DBI, CREBBP, MARF1, MSL3, CAVIN2, HSD17B12, ADGRE5, HEBP2, S100A8, ATP5PB, SOS2, MOB1A, RICTOR, SCPEP1, RPSA, MRPL3, ITPR2, DAPP1, GDI2, NDUFA13, SLC44A1, JMJD1C, MRPS26, GADD45A, ZNF33B, ATP11B, GGH, SLC25A5, IGSF6, ATP6V0E1, TCEAL3, FCER1G, CRLF3, ARHGEF1, FKBP5, HSPA5, TBCA, LUC7L3, PABPN1, CHD9, APOBR, ATG3, ATXN7L3B, KLF6, RPS12, DNAJC9, SYNCRIP, GALNT1, RBM3, IFNGR1, METAP2, PAK2, UBN1, GOLIM4, B4GALT5, RPS6KA1, PIK3AP1, MAPRE2, MRPS21, RPS7, CDCA7, RUNX1, WIPF1, CYBB, LMO4, VNN2, SERINC1, SORL1, JUP, SLC25A6, NUP50, TRIM38, ITGAM, RPL7L1, ITGB2, DYNLL1, SERPINB1, MEF2A, EEF1D, CHST12, AGFG1, ZNF106, CD37, FAM107B, SLC25A3, MGMT, IRAK3, FTH1, CFP, GNL3, PDXK, ZNF217, TNIP1, RPL14, CANX, NPM1, GLRX, BNIP3L, WDR1, VAMP8, RPS8, CCT6A, EEF1A1, LBR, SCAI, RPL5, RPLP2, HMGN1, CMSS1, COX7B, DST, ERGIC1, FGR, RPS18, BST2, WBP2, SERF2, NUP214, ANP32B, NOP53, ZMIZ1, IFNAR1, VASP, RGS18, NREP, TTC27, NAA38, RC3H1, CTSS, ANXA6, DSC2, NCF1, RPA3, RPL38, IL17RA, HBA2, DNAJC1, MT-ND4, TTC3, BASP1, PHF14, SMDT1, HERC2, ESYT2, FKBP8, GATA2, SKAP2, MTIF3, TOP2A, SMC4, LIMS1, RAB5B, HOXA7, BZW2, UBE2S, DIAPH1, MARCKSL1, CST7, CBFA2T3, POLR1F, MCM6, RPL27A, FAM20B, SP3, FXR1, RPL10, ATP2A3, VDAC2, CYB5R4, HGF, DUT, CCS, SLC4A7, SUPT16H, BCL2, PRR13, RPL13A, ZNRF1, PRDX3, CCPG1, ZBTB20, MNDA, SESN3, FNBP4, HCLS1, MYB, NONO, CUTA, ARL11, CDT1, MSRB1, ATP5F1A, EIF4B, TK1, DENND10, GNG5, ZMYND8, CKS2, BLTP1, FLOT2, RPS26, APLP2, BPI, ATP6V1A, DDX5, PRDX2, XIAP, FYB1, SPPL2A, PPP2R5C, RPAIN, MAD2L1, ACTB, TOPBP1, RPL23, RPL23A, VDAC3, RPS4X, NLK, GLIPR2, MT-ND3, LRRC75A, ANP32A, RNF220, CARHSP1, CA2, METTL26, CCT4, HLA-DMA, MGA, CBL, MZT2B, RPS24, H3-3B, PTGES3, OGFRL1, NT5C, SLC2A3, SPN, PLAC8, PPP3CA, HOXB3, APP, EMP3, MARCKS, EGR1, CAPZB, TLE3, PRAM1, RBBP4, PIK3R1, MT-CO1, GSE1, NCBP2, BST1, N4BP2, TBC1D10C, CHEK1, TNFRSF1A, PFN1, EIF5A, ATP5F1D, EEF1B2, HIF1A, GUCY1A1, LGALS3, NDUFAB1, PCMT1, HLA-C, PDCD5, CCT7, VMA21, NOTCH2, PDLIM1, CARD8, RPL31, CENPX, NUMB, SPAG9, PNP, APPL1, CLTA, EIF5B, PRDX6, RPS5, TMPO, PPP2R5A, HOXA5, RAN, RPS19, RPS23, YBX3, SLIRP, DDX18, LRPPRC, ZNF770, GSN, KIT, RAB31, IKZF1, TPP1, CBX5, PA2G4, IFI16, NAP1L1, NOP56, ANKRD13A, LRRK2, SOX4, APRT, CERT1, EIF3E, TPT1, CSTB, CCNB2, SNRPF, PLP2, RPS13, RPS10, MBOAT7, RPL26, DEK, HLA-F, PHPT1, PRTN3, EREG, MGST1, MAP3K1, CTSB, ATP6V0A2, LPIN1, MGAT4A, IMPDH2, SSB, FXYD5, FBXL5, C19orf38, S100A12, CORO1A, SKA2, CD82, APAF1, STK10, RASSF3, OAZ1, COTL1, S100P, RPLP1, NEGR1, CLSPN, RRM2, OGFR, PLEK, HNRNPAB, RNASE2, DBNL, HLA-B, SMC2, MXD4, FOS, CSTA, EIF2S3, CCT3, ATG16L2, ARHGAP22, RAC2, MANF, SEC61B, TIMM10, ADD3, ODF2L, BID, DUSP6, ADAM10, VAV3, TOP2B, TKT, PRSS57, SOD2, PAK1, FCGRT, TRA2B, RPAP2, IGF2R, STAT2, RPN1, NFE2L2, AKR7A2, HSPE1, SET, RBX1, DOCK5, CD81, VCL, JAML, SH3GLB1, RAF1, ARPC5, TYMS, RAB7A, ACSM3, MBP, NOP58, ARG1, DEFA3, CMIP, RPS21, YWHAE, FAM120A, KLHL42, MAPKAPK2, NBDY, CD52, ARMH1, CSGALNACT2, SLC16A3, LY6E, GABARAP, NENF, ERP29, RASGRP3, PFDN5, HLA-E, ARPC2, CD9, IVNS1ABP, PGLYRP1, RPS28, ENTPD1, TRIOBP, SLA, IKZF2, GNAI2, GRB2, UBB, NHERF1, PGD, PTBP3, TYMP, ZNF428, PPA1, IFITM2, VAT1, SUCO, SSBP2, USP44, STK38, PTPRC, HNRNPA3, NKG7, TPI1, MSI2, ANGPT1, ELMO1, EIF3M, CARD19, HOPX, NHLRC3, RRAGD, PLD4, SDCBP, RPL7, HIPK3, TMX4, XBP1, CD74, DAD1, LITAF, FAM162A, EIF3G, ANKS1A, FAR1, C21orf58, UFC1, ARPC4, MGLL, RPS27L, MPEG1, CCNB1IP1, FBL, ZFP36, NRXN2, ATP5MC1, CALR, YWHAZ, YPEL5, HMGA1, MBNL1, PBX2, LSP1, UQCRB, KAT6A, CDC42EP3, BIRC5, GNA15, SLC40A1, TAOK3, ANXA2, AGO4, LIMD2, HDAC2, ANAPC11, MS4A6A, RCN1, CEACAM4, NFIX, MSN, MAN1A1, MAP4K4, RAB27A, TRIM58, PPP1CA, MIF, GRINA, RPS15A, DOCK11, HSPD1, RHOA, LILRA2, SPCS3, MCEMP1, SYNE1, RNASE3, RAD51AP1, LAMTOR4, CTNNBL1, FPR1, MORF4L2, RPS17, MARK2, ICAM3, PTPN22, PTPRE, SLC25A37, COL24A1, MGST3, SETX, VANGL1, CTBS, CDKN2D, STAM, TMEM65, ERBIN, RIPOR2, CENPW, S100A6, RPL29, EIF3L, TACC1, LTC4S, NAMPT, AMD1, TNFSF10, SORT1, CDK1, RPL35, HOXA10, MS4A3, MCM7, TAGLN2, NBN, MT-ND5, S100A4, TGOLN2, PTP4A2, KIDINS220, FKBP2, URI1, PNPLA2, OLA1, RPL19, ACAP2, ISG15, CLIP1, CD53, HLA-DPA1, C5AR1, NCOA1, APEX1, BIN2, TUBA4A, STMN1, SAMHD1, HSPA8, USP15, RNASET2, PKN2, BACH1, ANP32E, CCT2, EGFL7, CALCRL, BPTF, ANXA5, GMFG, UBA52, TUT4, XRCC6, PSTPIP2, FOXC1, PRCP, HLA-A, NHP2, MT2A, UCP2, IFNGR2, HOMER3, RGS2, ITGB1, PRKDC, SLC25A24, OSTF1, STK17B, PPDPF, BAALC, SARAF, GPSM3, ORAI2, SLC36A4, CALM3, IL2RG, CD47, CHID1, MAGED2, DOCK8, SMC1A, LAPTM5, MRPL12, GLTP, YWHAB, FCGR3B, PLBD1, PPIA, IGSF10, TAF1D, SLC25A36, PHACTR4, ANKRD44, PTMS, CAMKK2, IFITM3, UBXN1, SEC14L1, TAGAP, RNF24, AKR1C3, SNRPE, CCL5, GMDS, NBEAL1, ILF2, RPL15, PLAUR, NDUFAF8, RAB10, H4C3, RABGAP1L, SERPINA1, SMARCA4, RPL22L1, CXCR2, RNF167, GYG1, IL6R, RPL37A, USP11, NQO2, F2R, EIF1, ADA, SRSF7, ITM2A, MT-CO3, CCND3, APBB1IP, REL, SMAP2, CEACAM8, NSUN5, FTL, RPL35A, CNST, CAPZA1, TFPI, IER2, BCL6, MCM5, CD302, MKNK1, SLC39A3, HBA1, MIB1, SH3BP2, TXN, GNPTAB, WIPF2, CIRBP, ARGLU1, ZFP36L2, USP1, NAIP, RPL11, SNRPD2, GINS2, CTSG, LMNB1, OCIAD2, SSBP1, SRGN, SIVA1, C1QTNF4, BLVRB, TPX2, UBC, IFRD1, EID1, TMEM154, TANK, LEPROT, ANXA1, NUSAP1, CNIH4, QKI, CD99, MDFI, TXNIP, FOXO3, TUBA1C, ANKRD28, MAPK1, FMNL1, FOSB, EIF3F, TCIRG1, EIF1B, KPNB1, CHCHD7, ZNF146, CST3, SELPLG, SORD, PILRA, SNX10, PSTPIP1, RNF10, ANKRD13D, MDH1, FARSA, ADGRA3, S100A11, SERBP1, SNRK, LSM7, RPS9, TAPBP, KIAA0319L, POLR2I, RGL4, H2AJ, MAP3K2, FTO, DTX3L, CDK2AP2, SMIM15, HMGB1, FBXL17, EIF4A2, SFPQ, ACTR2, PARK7, PPP1R12A, MAP1LC3B, PRMT1, JUNB, ARHGAP26, WNK1, RPL10A, GATAD1, CYTL1, PHF21A, LMNA, NOP10, LSM3, VPS29, RIN3, MICOS13, CAMLG, RSL1D1, RPL24, PGAM1, SURF4, DDOST, GCSH, CCT5, ARHGAP4, ATP5MC3, CYRIB, RPS6, MKRN1, VSIG4, PLEKHA5, MTPN, PSMB9, EEF1G, HRH2, CXXC5, TIMP2, SLC71A2, SEC31A, P2RY13, RPL21, HNRNPR, SRSF10, ZRANB2, ARL2, RNF125, ATP5PO, BTG1, TENT5A, EIF1AX, UBE2F, PGK1, LYN, CKS1B, RAP1A, PREX1, MCM2, NPW, ARHGAP25, SLC75A1, PRKCB, ARPC3, PLPPR3, VIM, DAZAP2, SCP2, CPPED1, KIF2A, DDX3X, CDC42SE1, NME4, HACD1, HBB, STOM, PSMB7, CEBPD, CREBRF, SEC11A, ABCC1, MIDN, FCGR2A, BAZ2B, ABTB1, RPLP0, PADI4, CACYBP, RHOBTB3, HDAC7, PBX3, CLEC12A, PTPN12, RPL3, RFLNB, CAPZA2, VPS36, NAPA, EAF2, RPL9, STXBP2, ASAH1, CERS6, CDA, H2AZ1, ERLIN1, MLEC, HIGD2A, CSK, TECR, ACSL1, WDR43, LAPTM4A, COX5A, NAGK, CFL1, YPEL3, MIS18BP1, RAC1, TMEM87A, TNFAIP2, TRIM28, HAPSTR1, MCRIP1, RPL12, ZWINT, ATP2C1, PRKCD, UQCC2, LENG8, SH3BGRL3, NCOA7, G3BP1, DEFA4, RHOG, MRPL33, RPL27, FAM111A, RGS19, RPS20, FRMD3, ZNF281, SULT1A1, HSPB1, SYPL1, GSTP1, LDHA, PIK3C3, TCEAL4, LTA4H, MGRN1, C1orf162, GPI, SIRPA, HOXB2, CD7, P4HB, GNA13, MRPS15, LTBP1, SPON2, CD38, UQCR10, NPEPPS, CKAP2, UBR2, CTSW, TIMM13, AKAP13, DDX1, LILRB2, PTPN6, TRIM25, PJA2, PNRC1, LPIN2, STAT3, BTF3, RAB7B, PTAFR, CELF2, NSA2, NPC2, ATP5F1E, RHEX, PHB2, EDEM3, HMGN3, CAP1, GDF11, UGCG, BEX4, TNFAIP8, INKA1, TMEM245, TPM4, RNF145, UBE2D3, TSPAN2, NDUFB11, TUBB4B, GGCT, EIF3B, HIRIP3, MPHOSPH9, IRF1, RPL13, CPNE3, PDIA3, RIOK3, CNPY2, THEMIS2, SNRPD3, PHF20L1, MT-CYB, RNF13, IGF2BP2, KRT8, TSC22D1, GRHPR, ATP6V0D1, HYCC2, STAT6, SNX27, ARHGDIB, ATRX, FES, TESPA1, CHCHD2, SAMSN1, FEN1, HDGF, COXFA4, HMGN2, ADGRE2, LYST, ETHE1, RPL6, PRELID1, PRRC2B, CYLD, CNN2, SRSF5, SHKBP1, ZFP36L1, FGL2, EVI2B, AZU1, HOXB4, CD93, PDIA6, ARHGAP30, TPST2, KAT6B, SLC38A1, UPF2, RPL36AL, HCST, RALB, MCL1, RPS3, EIF4EBP1, TMUB2, COX7C, LSM4, MRPS34, HINT1, MT-ATP6, TOMM20, PYCARD, MAVS, HCK, SELENOP, IGFBP2, LASP1, CDKN3, IGLL1, NCF2, DARS1, CHMP2A, SPG21, NCF4, LILRB3, TARS3, CASP1, SHISA5, IFI6, TYROBP, TFDP2, TRIR, PHB1, NBEAL2, PNN, RUFY1, CCNDBP1, SEMA4D, KRT18, UPF3A, CXCR4, VDAC1, ANXA11, HLA-DRB1, RPL22, LYL1, TNNT1, AP2S1, SP100, SRM, ALAS1, FAM117A, CARD16, TPP2
